Gene lists read by software from the paper's tables and supplementary files (Rummagene). Names were converted to human gene symbols, whatever the organism studied; row order is not kept.

Genes (8): DNAJB9 ERN1 ATF3 ERO1B CDKN2B CDK1 CDK2 CCNA2
Column: nutrients-15-02536.nxml--Gene
Caption: USA. Afterwards, the RT-qPCR was carried out using specific primers for the selected genes (**Table 2**)  Sequences of the primers used to validate gene expression by RT-qPCRATF3DNAJB9ERO1LBCDK1CDK2CCNA2CDKN2BERN1

Paper: PMC10255289
